Source: Rummagene, which extracts columns of genes from supplementary tables. Genes are given as human symbols even where the study used another organism, and not in the table's order.

Genes (48): GPRC5D, PBK, OTOF, CDC45, RSAD2, CENPA, GLDC, DIAPH3, KIF15, EPSTI1, MELK, IGF1, DEPDC1B, CAV1, RRM2, TYMS, BUB1B, DTL, CDCA2, MCM10, CDK1, BUB1, ANKRD45, SDC1, DEPDC1, ABCA13, SKA3, TXNDC5, H2BC17, MKI67, ASPM, EXO1, TNFRSF17, DLGAP5, MZB1, IFI44L, JCHAIN, HMMR, BHLHA15, TOP2A, CDC25A, E2F8, KCNN3, IFI27, KIF20A, IGLL5, E2F7, UCHL1
Column: 12879_2025_11916_MOESM1_ESM.pdf-0-Supplementary_Data

Genes (53): EFNA4, CDK1, COA6, CDKN2C, MLEC, GMNN, GLMP, NEU1, NSMCE2, TBCE, PPP1R16A, TP53I3, MRPL24, SLC38A6, GEMIN6, TMEM106C, RRM2, CENPF, BOLA1, NUSAP1, CCNB1, HMMR, ASPM, TUBG1, UBE2T, PLVAP, TMEM38B, ITGA6, SLC25A39, FLAD1, AURKA, PRCC, KIF20A, SACK1D, CCT3, CENPW, ATAD2, KNSTRN, UBE2C, RNASEH2A, SACK1H, ZIC2, CAP2, CDKN3, TOP2A, GBA1, ENTREP3, NELFE, CCNB2, PSMD4, MSTO1, HES6, PFDN6
Column: 12879_2025_11916_MOESM1_ESM.pdf-0-Unnamed_2

Genes (54): SACK1D, TK1, TTK, GBP1, KIF20A, TOP2A, RRM2, ASPM, TPX2, TACSTD2, CCNA2, PIR, UBE2T, JCHAIN, IGF1, GGH, AURKA, FHL2, BUB1, CDC6, CENPF, LDLR, CCNB1, CDK1, POU2AF1, LCN2, TRIM22, NNMT, TRIM55, LTBP1, GLDC, HMMR, NUSAP1, LY6E, ATAD2, MAP2, CYP7A1, CDKN3, APOBEC3B, PCLAF, NDC80, MZB1, PCOLCE2, HJURP, DUSP5, UBE2C, ITGA9, PHGDH, SLC27A2, DTL, CYP26A1, CCNB2, NPY1R, JUN
Column: 12879_2025_11916_MOESM1_ESM.pdf-0-Unnamed_4

Genes (54): RAD54L, MYBL2, ERG, OAS3, STIL, CENPF, CLDN24, KIF4A, TROAP, CCNE2, TRIP13, SMTNL1, TTK, CEP55, OLFM4, RAD51, USP18, ARHGAP42, MND1, IFIT1, DSCC1, KIF14, CDC20, NCAPG, PYCR1, ZWINT, CKAP2L, PLAAT2, RPH3A, BHLHE41, HJURP, CEACAM8, CDCA5, TICRR, SLC16A14, DOC2B, CMPK2, TPX2, DEFA3, FAM111B, INHBA, MIXL1, ANLN, CDC6, NDUFC2-KCTD14, ZBED6, KLHL14, GINS1, ESCO2, BIRC5, CCNB2, KIF18A, MMP8, GTSE1
Column: 12879_2025_11916_MOESM1_ESM.pdf-1-POLQ

Genes (34): AKR1B10, THBS4, ZSCAN31, CDC6, IRX3, ONECUT2, HRCT1, UGT2B11, SP5, XAGE1A, APOBEC3B, SMPX, CHRM3, NME1, GPC3, BCAT2, LAMA3, NUPR1, ESM1, HOXA13, PAGE4, CCDC170, OSGIN1, DUSP9, COL15A1, DTL, SQLE, BMP4, LCN2, ALDH3A1, CEBPA, BAG2, TIGD1, PLPPR1
Column: 12879_2025_11916_MOESM1_ESM.pdf-1-Unnamed_0

Genes (23): TK1, BUB1, RRAGD, TPX2, P4HA2, HJURP, SRXN1, PCLAF, PIR, FDPS, PRIM1, SCAMP3, GPAA1, NDC80, SPINK1, CPPED1, CCNA2, HSPB1, RBP7, AKR1B15, TTK, MDK, UBE2S
Column: 12879_2025_11916_MOESM1_ESM.pdf-1-STXBP6

Genes (22): VNN1, ID3, A2M, FABP1, OSGIN1, IGFBP6, CDKN1C, HBB, ESM1, BLNK, EGR1, SERPINE1, HSPB1, FAM169A, SQLE, MARCO, CD5L, STAB2, F3, SEL1L3, CHST4, NR4A1
Column: 12879_2025_11916_MOESM1_ESM.pdf-2-GMNN

Genes (56): OLR1, CCNB1, BIVM-ERCC5, PALM2AKAP2, KIFC1, MET, TARM1, CTSG, NEK2, SHCBP1, H2BC7, PCSK9, ALDH1L2, PLK4, ZFY, OASL, POLE2, CD38, LTF, EME1, CCNA2, MATN2, NEIL3, FAP, CEACAM6, HELLS, CENPI, ESPL1, DEFA4, DERL3, PHKA1, GINS2, MOXD1, FBXO43, CCNA1, POSTN, PARM1, CDC25C, KIF2C, CIT, IQGAP3, CENPK, CHEK1, KNL1, NUSAP1, CENPE, SUCNR1, APOBEC3B, CDCA3, NCAPH, ORC1, SLC2A5, SPINK4, TNFRSF13B, HASPIN, H4C8
Column: 12879_2025_11916_MOESM1_ESM.pdf-3-KIF11

Genes (57): RHBG, CXCL14, RSPO3, CLGN, PTH1R, GAGE12F, TACSTD2, CLEC4G, FCN3, DHRS2, LY6E, PDZK1IP1, ANGPTL6, SLC16A12, CLEC1B, CYP17A1, BCO2, MARCO, MAGEC2, SPP1, FAM133A, CYP7A1, LIFR, ADAMTS13, SRPX, MAP2, C1QTNF3, CABYR, S100P, REG3A, RAMP1, NQO1, COLEC10, GLUL, STAB2, OIT3, DBH, ODAM, CDH19, FAM169A, GGH, ACSM1, DCAF4L2, CCBE1, COX7B2, FCN2, CXCL12, PCOLCE2, REG1A, AFP, SPOCK1, CRHBP, OLFML3, RND3, EPHX1, TRIM55, PLAC8
Column: 12879_2025_11916_MOESM1_ESM.pdf-4-SULT1C2

Genes (57): TEK, RNF17, H2BC15, BPI, CEP128, ZNF608, SGO1, PRC1, TEX9, ZBTB32, EGF, ARHGAP11B, DDX60, SIGLEC1, NNMT, DDI2, SACK1D, ZCCHC2, FOXM1, UBE2T, LAX1, TSHR, ZNF215, FBXO39, TACSTD2, PTX3, CCDC150, RAD51AP1, SKA1, POU2AF1, XAF1, PIMREG, OAS2, MPO, IFIT3, PCLAF, LMAN1, MCM4, INAVA, LY6E, DEFA1, FBXO16, NCAPG2, RGS13, TRIM6, NUF2, CDCA7, CIP2A, IFI44, SPAG5, DAW1, MAOA, MAB21L3, SCD, LEP, ERCC6L, PLK1
Column: 12879_2025_11916_MOESM1_ESM.pdf-5-TMEM52B

Genes (57): RCAN1, CETP, IRF8, MFSD2A, ADAMTSL2, ADGRG7, CD1D, MT1M, LCAT, SLC25A47, ITGA9, FOS, JCHAIN, CSRNP1, NPY1R, AADAT, CLTRN, BDH2, PHLDA1, ID1, TUBE1, CDHR2, CDC37L1, SFRP5, SYNE1, C7, EPHA2, GNA14, SPART, SOCS2, DCN, IGFBP3, CYP1A2, DSE, MT1F, LYVE1, ACKR5, LONRF1, PDGFRA, SH3YL1, GPM6A, RBMS3, DPT, ANK3, THBS1, INMT, DNASE1L3, HAND2, PAMR1, MT1H, ALKAL2, CHST4, EDNRB, TCIM, CD5L, HAMP, CLEC4M
Column: 12879_2025_11916_MOESM1_ESM.pdf-6-FREM2

Genes (56): GBP1, CYP7A1, OR2B6, MX1, OXTR, ITM2C, PKHD1L1, SNURF, ASAP2, MAP3K15, IGF2BP3, MED12L, GINS4, ACER2, MRAP2, OIP5, FAM47E-STBD1, KIAA1958, TRAM2, AMPD1, DYNLT5, LAMC1, HESX1, MME, PPIAL4D, CRACD, IRF4, GGH, H2BC9, MYO1D, HERC5, TRPV3, CHAC1, RGPD6, CCNE1, BHLHE22, TMEM255A, TCN1, MYRFL, ACOXL, BRCA2, CA12, ZNF98, TK1, RASGRP3, FCRL4, CAV2, CADM1, TENT5C, NBPF20, COBLL1, COL4A4, TMEM92, SERPINB10, PLSCR4, DGKH
Column: 12879_2025_11916_MOESM1_ESM.pdf-7-OR2A42

Genes (55): TMPRSS2, LDLR, CCDC3, SAMD11, PLCXD3, IDO2, GHR, SERTAD1, GADD45B, MT1G, ADAMTS1, MPC1, LPA, KLF4, COLEC11, PCDH9, THBD, TJP2, ZFPM2, DIRAS3, ADIRF, SPP2, NAT2, EPCAM, ZSWIM6, MT1E, SPATA6L, TTC36, ETS2, SPRY2, CD300A, NDRG2, PLSCR1, APOF, CCL2, HAO2, CYP39A1, SPINT2, UROC1, EGR1, DUSP5, ARAP2, PPP2R2A, ZFP36, ASPA, FBP1, CXCL2, CCN1, TRIM22, MFAP4, HSD17B13, STAT4, IL1RAP, MS4A6A, FOSB
Column: 12879_2025_11916_MOESM1_ESM.pdf-8-STEAP4

Genes (57): RNASE1, ANKRD36C, WDHD1, NES, SH3TC2, SLC27A2, CAPN13, BAMBI, ANKRD34B, WDR62, TCF19, CHAC2, CLSPN, TWIST2, CDCA8, WEE1, LYG2, PTTG1, MAOB, DYNC1I1, IGSF11, MMRN1, MYZAP, KIF24, STMN1, XK, CEP97, CXCL3, SLC8A3, TMEM145, UHRF1, OR52K1, SPATS2, COL17A1, FCRL5, ADAM17, MYO3B, SLC35F2, SPATS2L, UBE2C, TMEM54, TSSK4, PLS1, OSBPL10, GLDN, PCOLCE2, DEFA1B, TTLL7, SPC25, XRCC2, OAS1, KCNK9, GBP7, CCL8, CDKN3, PRRG4, ATAD2
Column: 12879_2025_11916_MOESM1_ESM.pdf-9-B9D1

Genes (57): KMO, MAN1C1, KLRK1, ID3, DTX1, IGFALS, F3, ACSM3, ALOX5AP, FGL2, PNP, CCL19, CFTR, PHGDH, QSOX1, JUNB, HGFAC, SULF2, SOCS3, ACADS, ECRG4, FBLN5, FYN, DUSP6, CXCL6, SAMSN1, ARHGAP15, NFIL3, CLRN3, TNXB, VNN1, PGLYRP2, CCDC198, PRNP, AGTR1, FCGR2B, CD163, WFDC1, IER2, ASPN, RETREG1, ACAA2, MXRA5, EZR, SERPINA11, CYP26A1, ANXA3, LTBP1, HPS5, MT1X, PLIN2, SKAP1, KRT19, ID4, N4BP2L1, GABRP, GSTZ1
Column: 12879_2025_11916_MOESM1_ESM.pdf-10-PTGIS

Genes (56): GLI1, IFIH1, AURKA, CRYM, ZC3HAV1L, DDR2, CDC7, RHOBTB1, ZNF705A, MACC1, ZNF367, GBP4, FRMD3, BEND4, CD24, PIR, NBPF10, CFAP54, PSAT1, MACIR, NUGGC, FOXC1, PRRT4, RUMY4, ARHGEF35, ORC6, ARHGAP11A, SERPING1, E2F1, ARHGEF12, TMEM98, IFIT2, H4C4, CNTF, CENPU, CIBAR2, LPO, APOL6, BCL2L15, MCM2, FAM47E, SLC22A16, ETV7, RUMY2, BTN3A1, PARP14, CDC14B, IFI6, DYRK3, H2BC8, KCNQ5, NID2, DENND5B, COL1A2, NAV2, MS4A3
Column: 12879_2025_11916_MOESM1_ESM.pdf-11-KIF23

Genes (57): GK, IL2RB, FMO2, CLDN10, SMIM24, CA2, PTN, AFM, SLC22A1, TNFRSF11B, ABI3BP, LUM, DUSP2, GYS2, CNDP1, PLK3, SRGN, ACSL1, MYC, EVI2B, KLKB1, CYP2B6, FYB2, GBP1, LAMA2, GCH1, CDKN1C, SLC7A2, FOXF1, C2CD4B, IL7R, GCKR, DHODH, ENO3, ARHGEF26, CNTN3, GAREM1, CYP2C8, CCL4, PTGS2, MS4A7, SLC22A10, EMILIN1, LCP2, TMEM45A, SRD5A2, ETFDH, GEM, NR4A1, DUSP1, PTPRC, RNF125, GSN, BLNK, CH25H, XDH, C9
Column: 12879_2025_11916_MOESM1_ESM.pdf-12-TRIB1

Genes (55): ABCA1, AFF2, GALM, PARPBP, APOBEC3A_B, ILDR1, COL10A1, TAF4B, EGR4, FHL2, IFIT5, C12orf75, RGS16, CALHM5, SAMD9L, NR0B1, SLFN5, SMC2, BMAL2, MANEA, TRIM55, NDC80, ADAMTS6, IL12A, MAD2L1, FANCI, NPY1R, PTH2R, CDC42BPA, RAPGEF4, LHX4, SATB2, RNASE3, NET1, DHCR24, MGAM2, OXCT2, CFAP210, LAMP3, NBPF4, ZBTB16, SLC23A1, ITGA9, FBXO5, RAB23, WASF1, FRZB, SLC2A14, LONRF3, IRAK2, FN1, BTN1A1, ABCB9, GUCY1A1, OR2B2
Column: 12879_2025_11916_MOESM1_ESM.pdf-13-MCM6

Genes (56): CDKN1A, JUN, HBB, NAMPT, IFI16, BASP1, HAL, POU2AF1, C8A, CIDEB, GAS1, CYP2C9, SERPINE1, GATA6, MGLL, SLC39A5, ALDH8A1, BEX4, SERPINA4, IGF2, RGS2, ADGRE5, CXCR4, CD53, KLRB1, RDH16, FCGR3A, IGF1, NR4A2, KRT7, GPR183, SLCO1B3, GZMK, F11, CYP2C19, ALDH1B1, F9, ANXA10, MS4A1, MBL2, PTGDS, IDNK, CYP4A11, ARMCX3, KCNN2, HSD17B2, TDO2, CCR7, S100A8, PANK1, NFKBIZ, PCK1, A2M, C8B, HMOX1, AKR1D1
Column: 12879_2025_11916_MOESM1_ESM.pdf-14-IGFBP6

Genes (57): LTBP1, TLCD4, CFAP43, NAT8, GBP5, TEX2, LY6G6C, SYNJ2, PRR15, SUV39H2, NKX3-1, IQUB, MYB, TRIM22, BEND7, TEDC2, ELL2, PLS3, NBPF19, KLHDC8A, SMIM38, CD80, JADE3, HELB, CGN, BTBD19, PCYT1B, WLS, SSPN, DEPP1, ANTXRL, NSG2, STARD4, AURKB, MYOZ3, HPDL, FA2H, SPAG1, SLC35D3, DNA2, RHCE, RMI2, NODAL, TMED7-TICAM2, EBLN2, LCN2, CPA2, RUMY3, GBP6, PCP4L1, SH3GL3, ASS1, XIRP2, C1orf226, UGT2B17, USP43, LANCL3
Column: 12879_2025_11916_MOESM1_ESM.pdf-15-SCN9A

Genes (57): YBX3, C1QC, ADAMTSL3, CYP3A7, LXN, SLC27A2, LDHB, IL13RA2, BBOX1, ADH4, AEBP1, FNDC4, MMP7, APOA5, THRSP, BHMT, RGPD2, C6, GLYAT, ATF5, CYP3A4, MTHFD2, CD52, UGT2B7, RND1, FABP1, CCL21, MZB1, OAT, IFITM1, GMFG, SGK1, S1PR3, SDS, SAMD5, AKR7A3, CLIC6, PLGLB1, PRG4, CD14, GADD45G, LURAP1L, CYP2C18, NNMT, ANXA1, ALDOB, ABCA8, FLRT3, FHL2, LEPR, FTCD, GPR171, SLC2A9, C1QB, CXCL8, GPAT3, CCL5
Column: 12879_2025_11916_MOESM1_ESM.pdf-16-BEX1

Genes (57): EYA2, GOLGA8T, RNF169, ELOVL7, SLC12A2, MEIOC, EIF2AK2, POGLUT2, PIF1, CCDC80, EIF2AK3, NAV3, CTNNAL1, TPD52, TG, H2BC5, DOCK1, ZWILCH, NCR1, FBXL13, SLC18A2, FCGR3B, TUBB1, MCM8, FZD4, STON1, SGO2, EPAS1, CD109, SAMD9, MLNR, ARFGEF2, LNP1, KAZN, AIF1L, DHFR, RIMKLB, E2F5, RAPGEF5, DZIP1L, RAD54B, CCL25, MINAR1, ATAD5, XRN1, NLRP7, IL21, SPC24, PROM1, CYP4F3, SCN5A, FUT8, ESR1, KIAA1614, DNAH10, SCN8A, BMP8B
Column: 12879_2025_11916_MOESM1_ESM.pdf-17-CENPM

Genes (31): GGT1, SERPINA7, SAA2, HAO1, SLPI, IER3, CTH, GLDC, UNC93A, SEL1L3, SLC25A18, CYP3A43, TAT, SLC10A1, HPGD, GSTA2, PLEK2, HSD11B1, ADH1C, FETUB, CXCL9, CYP2E1, AKAP12, BCHE, HLA-DRB1, DEFB1, CYP8B1, HLA-DPA1, EFEMP1, LECT2, CRP
Column: 12879_2025_11916_MOESM1_ESM.pdf-18-CCN2

Genes (55): TLCD4-RWDD3, CABLES1, VXN, GOLGA8Q, GSTCD, SORBS1, LDLR, TNIK, ZNF724, STAT1, ARHGEF5, PHGDH, MAML2, EMP1, SPATA31C2, IGFL4, NPR3, GABRR2, CD274, CSGALNACT2, TPST1, SLFN12L, LEFTY2, LRRK2, ART4, PRTN3, HERC6, TIMELESS, LRIT2, HERC2, UAP1, CYP1A1, PP2D1, IL12RB2, FAM151A, WDR76, CRISP3, GALNT4, RACGAP1, USP6NL, MYO1B, GFI1, ZNF684, SEPTIN4, KIF18B, TFPI, ZBTB38, ITGA8, PLCB4, CENPN, PEAR1, CDT1, SLC39A14, RAB30, CHIT1
Column: 12879_2025_11916_MOESM1_ESM.pdf-19-PLPPR3

Genes (54): EZH2, BMP6, ANKRD33B, ERFE, LIN9, SPIN4, MPHOSPH9, RALYL, ATP7B, BCAR3, GPR75, SLC51B, MASP2, LRRC37A3, CARMIL1, VPS13A, CXCL10, INHBC, CAPN9, POFUT3, TSTD2, POMK, H1-6, BAAT, SPTBN1, SEC14L5, KCNA2, PSPH, KIF20B, MNS1, GYPA, H2BC11, UBQLNL, PRDM13, TRIM5, OR6K3, IL18R1, POLA1, IL36R, MCF2, FOXD4L5, AUNIP, PPIAL4G, SLFN13, ZRANB1, PDZD2, FKBP11, PHOSPHO2-KLHL23, COL24A1, RASSF6, NPIPB13, SPDL1, CDR2L, CCNF
Column: 12879_2025_11916_MOESM1_ESM.pdf-20-DIPK1A

Genes (57): SELENOP, RNF213, ATP8A1, VIT, SLCO5A1, RUMY1, DUSP5, HSPA13, VANGL1, CASP8AP2, ZBED2, FEN1, ALPK3, LETM2, MSRB3, RAB39A, NEXN, PDYN, PLEKHM3, NDFIP2, SELENOI, ARHGAP23, NKD1, HSD11B2, PARP9, CPAP, RTL4, SRGAP2B, IFI27L1, LIPH, GMNN, KNTC1, DPF3, SPAG4, EPG5, PLPP3, HEATR5B, ECT2, PLN, PRKG1, SEPTIN11, CHST1, RGPD8, RHPN2, MAP2, MYLK, RTP4, ABLIM3, CCDC110, MED13L, GOLGA6C, CYP26A1, RD3L, SLC27A6, BTN3A3, SBF2, SCN3A
Column: 12879_2025_11916_MOESM1_ESM.pdf-21-JUN

Genes (56): SLC4A11, TRIM40, EPDR1, FAM149A, CEP152, TUFT1, REV3L, TRPC6, LRRN2, PTPRU, TRHR, EML6, ARK2N, BLTP1, F2R, MYCBP2, CCDC85A, TNFRSF19, BIRC6, CRACR2A, NCOA7, MYO5C, MMP2, NWD1, LHX1, PSMA8, GBP3, SPATA1, SPESP1, SETDB2-PHF11, DNER, GRB14, GEN1, STOX2, MYSM1, RNF39, BRIP1, PDE5A, LRP6, VEGFC, SAP30, HEMGN, PPAT, PCGF5, CDK14, LHFPL2, SPARC, CALD1, TASOR2, SLC2A4, ABCC4, SPTA1, BATF2, ITGA1, NCKAP1, RFC5
Column: 12879_2025_11916_MOESM1_ESM.pdf-22-BLM

Genes (57): ARG2, SIPA1L2, EPHB1, LATS2, ZNF559-ZNF177, SPICE1, OR2A4, PELI1, LCA5, LIMS4, DNAJC6, ELF1, KIR2DS4, COL6A3, SLC22A15, SLC6A9, RARRES1, EPB41L5, BEAN1, TMEM252, TAAR1, NFAT5, VWA8, SLC16A1, PNMA6F, ROCK2, HERC3, TMEM123, SLC1A4, EDEM3, STBD1, PGAP1, TIMD4, ITGA2, CPEB4, STON2, B4GALT5, ARHGAP21, DNAJB7, C3orf52, ELOVL6, FAXDC2, SOX5, HSP90B1, MTHFD1, PRKAR2B, LAPTM4B, NAV1, ITGB3, TRIM58, SCIN, STAB2, F13A1, MMD, IL1R1, ZSCAN5B, GALNT18
Column: 12879_2025_11916_MOESM1_ESM.pdf-23-NBPF14

Genes (56): ZKSCAN7, SASS6, MASTL, MYH11, CHST8, SLC44A1, TIPIN, TCF4, SEC11C, JAM3, DMC1, MACF1, ANO5, DDN, SH3RF2, BMPR2, INSYN2B, RIC1, SMCHD1, IRS1, TAFA2, FZD3, S100A7, PIWIL4, FGF2, RBM11, PEAK1, CHST4, A2M, TCEAL9, POPDC1, CD5L, MTFR2, CTHRC1, EGR1, PKD2, CLDN12, NPIPB2, NEK4, SLC30A3, SEL1L3, FNDC3A, INCENP, SLA2, PLCXD2, USF3, AMY2A, FLT1, CATSPERE, HMGB3, H2BC4, CTAGE15, VPS13B, CFAP251, HNRNPLL, TMSB15A
Column: 12879_2025_11916_MOESM1_ESM.pdf-24-KLHL23

Genes (56): KLRC3, TOM1L1, KLRC2, NR2C2, PRR14L, RICTOR, SMG1, CILP, MOV10L1, CHMP4C, RGS6, ATXN7, NCOA3, CDK2, BBX, STAT2, XCR1, DNAJC13, STX17, ROR2, PHACTR1, C5orf47, SERPINE1, MEIS1, ABCC11, CCDC62, SPRY1, DOK5, VNN1, ZBTB43, PRKCE, PARP11, DDAH1, PATL1, CLEC5A, VSIG10, OSGIN2, CAMP, C2CD3, CUBN, KLK10, LPIN2, CSGALNACT1, DTHD1, CDK17, TMEM217, CDO1, LRP12, ANKIB1, UBR1, ZC2HC1B, ZNF66, PDP2, RESF1, GOLGA6L10, PLOD2
Column: 12879_2025_11916_MOESM1_ESM.pdf-25-CTAGE8

Genes (56): RIGI, BICD1, SLC38A1, ARHGAP6, TAF2, ZSCAN12, CRYBG3, DTX3L, SRGAP2C, FAM169A, GSDMC, PPP1R14C, PRUNE2, CSF1, PPP1R2B, MEP1A, RFC3, MEGF9, SH2D4A, COCH, LRRC8B, BRCA1, ACADM, BPTF, TCP11L2, FRK, TXNDC2, USP37, PRTFDC1, TMEM97, CFAP221, SCML2, BARD1, BDP1, CFAP299, NSD2, CREBRF, NEK7, SLCO4C1, ASTN2, SPSB1, N4BP2, CXCL13, PERP, SLC38A2, NIPA1, NKAIN2, PPM1K, ZNF888, ABCC2, PAWR, POF1B, BTN2A2, SLC26A8, DOK6, PRRG1
Column: 12879_2025_11916_MOESM1_ESM.pdf-26-GPLD1

Genes (57): HLTF, SLAMF7, PAICS, DYTN, BTLA, NUP205, CCDC39, CPEB2, CDCA7L, CYS1, FLT3, SLC25A4, CBX2, LTN1, CPO, PIKFYVE, ATF3, SDE2, REXO5, SCG5, RGS18, PLD6, AMIGO2, ADGRF5, FNDC3B, DNMT3B, RAG1, USP28, CCDC144A, APP, KLB, HSD17B6, FBXO34, LRBA, ZNF365, PLGLB2, FKBP14, BRPF3, KCNJ1, KIAA0319, RBM43, SESTD1, STXBP5, PRKD1, RIPOR3, ACCSL, NCOA2, MAP3K21, NR5A2, NRSN1, POGLUT3, SYCE2, AMOTL1, TNPO1, KDELR3, RSF1, SULT1E1
Column: 12879_2025_11916_MOESM1_ESM.pdf-27-NCAPD3

Genes (56): NPIPB9, NUAK1, KCNK5, PAG1, SPIC, KLHL8, TRPM6, HOXB7, BOD1L1, FAM8A1, VEPH1, SOS1, CDIN1, RAB27B, PDGFD, SLC6A3, ARHGAP5, PPP4R4, SYTL4, ZBP1, SLC25A51, LRFN2, ANKRD26, NBN, LATS1, INO80D, INHBE, PDIA5, UNC13B, HIPK2, PLEKHS1, SACS, FAR2, AASS, DCLRE1A, ANGPT1, PHACTR2, CCR8, ERBB3, ZDHHC23, SLFN12, AP1M2, GUCY1B1, RDX, STAP1, TNFAIP3, CCDC186, GP6, CRISPLD1, LYST, SMC1B, EHD3, NBEA, LUC7L2, SLCO4A1, AKAP19
Column: 12879_2025_11916_MOESM1_ESM.pdf-28-RNASE2

Genes (57): PDE2A, KCND1, KMT2C, GINS3, PCDHGA11, ATP8B4, OR52K2, PDCD1LG2, SPIN1, LRP8, SNX25, FMN1, DPPA4, FAT4, PARD3, BTN3A2, GPD2, CEP57L1, YOD1, CLIC4, KY, PKMYT1, GOLGA6L2, PI4K2B, CKAP2, CCKBR, ABCG1, COL19A1, PDE3A, BLNK, GCC2, TRIM69, ZGRF1, TCF20, ALG11, SOX10, STK33, ZNF214, TAGAP, GPR180, MED13, CA3, SPG11, FCRL6, ATXN1L, SYDE2, PTGFR, ESM1, GCSH, HTR1F, SSX2IP, DONSON, MYO6, ANO6, MAGEB10, FANCM, FIGNL1
Column: 12879_2025_11916_MOESM1_ESM.pdf-29-CNGA4

Genes (57): CELA2A, KLHL24, SQLE, F3, STRBP, C5, CPED1, EFR3A, VWCE, PPL, RP2, LIME1, TFRC, ZNF699, GPR35, CDC42EP1, DHRS9, TAGLN, KCNA3, H3C1, LCOR, CYP51A1, MINDY4B, CKS2, RPS28, LY75-CD302, TNKS2, DNM3, TLDC2, ARL5B, CASP10, RAB19, SETX, VN1R2, SLC5A3, GFPT1, SLC6A16, SAMD12, MBD3, ZNF358, TNFSF12-TNFSF13, TLN2, ANKRD35, CHLSN, CHRNA6, GPRASP3, MARCO, KCNJ13, EPB41, SEZ6L, ZSCAN29, CEP76, CD2AP, C18orf54, GULP1, CARD9, FER
Column: 12879_2025_11916_MOESM1_ESM.pdf-30-EIF4G3

Genes (54): GZMM, FAM3D, SDSL, SCAND1, CDKN1C, NR4A1, IL4, BEGAIN, CD7, FNDC10, UPK3A, ARPIN-AP3S2, NPDC1, ZNF524, IGFBP6, LENG9, HSPB1, NAPRT, NOXA1, FUT7, SEMA6B, SLC39A4, JOSD2, MCRIP1, S1PR4, LYNX1, USP2, SPNS3, ATOH8, NDUFS7, KSR2, SYNC, ATP5F1D, CLEC10A, MMP17, ELOB, DGCR6, ZNF703, TNNI2, HBB, GNB1L, LYPD2, ANTKMT, NAPSA, TSPO, ZDHHC1, NME3, SIVA1, DPP7, MPPED1, OSGIN1, TGM3, FAM174C, NDUFB7
Column: 12879_2025_11916_MOESM1_ESM.pdf-31-ID3

Genes (17): ANKS1B, HBA2, DMRTC1B, SAA2-SAA4, PPP1R17, HBA1, NEURL1, FABP1, MAT1A, CRIP2, ASB5, CRYAB, TPPP3, CERKL, PGA4, CACNA2D3, GPIHBP1
Column: 12879_2025_11916_MOESM1_ESM.pdf-32-VMO1

Genes (11): PCLAF, CCNB2, TPX2, AURKA, TTK, CDC6, MCC, ASPM, CCNA2, CDK1, CCNB1
Column: 12879_2025_11916_MOESM1_ESM.pdf-33-Top10_hub_genes_between_COVID-19_and_LC-HCC

Genes (10): CDK1, CCNA2, CCNB2, TTK, TOP2A, CCNB1, DTL, CDC6, CDKN3, PCLAF
Column: 12879_2025_11916_MOESM1_ESM.pdf-33-Unnamed_0

Genes (9): DTL, CDC6, CCNA2, CCNB1, CDKN3, RRM2, CDK1, CCNB2, TOP2A
Column: 12879_2025_11916_MOESM1_ESM.pdf-33-Unnamed_1

Genes (10): KIF20A, CDC6, CCNA2, CDK1, TPX2, PCLAF, ASPM, TOP2A, CDKN3, RRM2
Column: 12879_2025_11916_MOESM1_ESM.pdf-33-Unnamed_2

Genes (10): FABP1, TOP2A, JCHAIN, ID3, FHL2, CDK1, CD5L, SERPINE1, JUN, CYP7A1
Column: 12879_2025_11916_MOESM1_ESM.pdf-33-Unnamed_3; 12879_2025_11916_MOESM1_ESM.pdf-33-Unnamed_7

Genes (10): FABP1, NR4A1, SLC27A2, DUSP5, TTK, TOP2A, CDK1, CD5L, JCHAIN, EGR1
Column: 12879_2025_11916_MOESM1_ESM.pdf-33-Unnamed_4

Genes (10): CDK1, HMMR, CDKN3, PCLAF, CDC6, CCNB2, CCNB1, RRM2, TOP2A, CCNA2
Column: 12879_2025_11916_MOESM1_ESM.pdf-33-Unnamed_5

Genes (10): HMMR, CCNB1, JUN, CDK1, PCLAF, CCNA2, TOP2A, CDKN3, FHL2, RRM2
Column: 12879_2025_11916_MOESM1_ESM.pdf-33-Unnamed_6

Genes (10): JUN, CCNB1, SERPINE1, TOP2A, CYP7A1, CDKN3, CDK1, FABP1, LCN2, CCNA2
Column: 12879_2025_11916_MOESM1_ESM.pdf-33-Unnamed_8

Paper: PMC12709797
